Source: Rummagene, which extracts columns of genes from supplementary tables. Genes are given as human symbols even where the study used another organism, and not in the table's order.

Genes (13): ACTG1, AGAP2, CYB5A, DCC, HBA1, HSPD1, LTN1, MTCL1, PDIA3, PHB1, RAX2, RBM12B, TUBA1B
Column: mmc1.doc-0-Gene_Name
Caption: Table S1Identification of proteins differentially expressed between BC and control

Paper: PMC6642227
